Paper: PMC10615756
Gene lists read by software from the paper's tables and supplementary files (Rummagene). Names were converted to human gene symbols, whatever the organism studied; row order is not kept.

Column: 41380_2023_1998_MOESM3_ESM.xlsx-Recent_Studies_vs_Our_BioM-Unnamed_1
Caption: Supplementary Information- Reproducibility
Genes (20): OPRL1, IQCE, LRRIQ3, AZU1, ELP6, AURKB, CTSG, ABCA13, OLR1, CAMP, LCN2, FZD3, CEBPE, ESR1, TACSTD2, PLCG1, LTF, PCOLCE2, GAD2, PGLYRP1

Column: 41380_2023_1998_MOESM3_ESM.xlsx-Our_Animal_Model_vs_Our_BioM-Human33Percentile_Genecard_symbol; 41380_2023_1998_MOESM3_ESM.xlsx-Our_Animal_Model_vs_Our_BioM-Gene; 41380_2023_1998_MOESM3_ESM.xlsx-Our_Animal_Model_vs_Our_BioM-Unnamed_10
Caption: Supplementary Information- Reproducibility
Genes (183): CDHR1, RCOR3, MPP3, DNAH8, CAMK2D, DUS4L, CCBE1, PKP2, SCAPER, PLCXD2, PENK, NRIP3, ARHGEF28, AKAP9, GABBR1, KCTD12, ERRFI1, LY6E, DLC1, PFKL, CLMN, RIMS3, POPDC3, SESN1, CCKBR, ADAM12, NMBR, HSPA4, SMARCA2, ARPP21, PIP5K1A, MAST3, CRTAC1, IGF1R, RAB3C, EGR1, SCAI, HIVEP1, KLHDC8A, GLRA3, DLG1, SLC6A6, FOSB, PURA, TFRC, TPBG, PER1, AKAP13, TESC, KCNIP2, CPLX2, DCN, HMGB3, MICAL2, OCIAD2, CHN2, PCDH7, ZEB2, SPTBN1, CDS2, LEFTY1, HNRNPDL, PTPRD, HSPA1B, ARPP19, ID4, RASGEF1A, BRINP3, EPHA4, CALB2, NGEF, MYL4, NEUROD2, PTGFR, IGFBP5, UNC13C, DLG4, NR4A2, PNISR, MEF2C, TTYH1, RBM5, KLF9, CBLN4, ENC1, PVALB, ARID4B, MARK2, FNDC5, SIM1, DNAJB1, ATRX, GRK2, CFAP97, ZBTB20, GPR6, SHISA6, CADM1, CAMTA2, NUDT21, GADD45A, ARID5B, LHX8, RGS2, PDLIM2, JUNB, ERMN, COPS9, NPTXR, RPS6KA5, GNAS, MSMO1, DYRK1A, GPRC5B, CPNE4, GRM8, CALCA, DKK3, PSPC1, FNBP1L, SELENOW, TBL1X, DOC2A, WDR35, ARL4D, XIAP, LHX9, ZNF503, DACH1, LINGO2, GNG7, HSPA8, SERINC3, DR1, SIPA1L3, MBP, HOMER1, VIT, TTC14, TULP4, MARCKS, LPL, PPP1R1B, GAP43, STXBP1, HPCAL1, TRIM9, FUT9, STMN1, PRKAR2B, MOBP, SH3KBP1, TGFB2, BAALC, DYNLL2, CAMK1D, CD24, FOXP2, SULF1, PHLDA2, ARC, SLC17A6, LIN7A, RCAN2, TRANK1, HOMER3, FUS, DPP10, PDZRN3, RPL12, GJA1, PLXND1, ANKRD11, GDI2, PRKCA, PHF20, COL6A1, LHFPL2, ADCY8, ACP1, BTBD8, SLC15A2, HS6ST2
